Gene lists read by software from the paper's tables and supplementary files (Rummagene). Names were converted to human gene symbols, whatever the organism studied; row order is not kept.

Genes (220): WDR3 MAP4 NRG1 OSR1 EFEMP1 ZMAT3 DST AP1S2 NEDD4L ANKRD37 DSP IGFBP3 GSTO1 NES TPM2 COL12A1 STK26 LUZP1 MME DSG3 PAK1IP1 SCPEP1 UBTF LGALS1 TIMP3 DKK3 TUBB6 SPIN1 FBXW7 PTPRZ1 CSTA ERC1 CSNK2A1 KLK8 BICD1 PSMG1 RRP12 ABCF2 PDPN TSPYL2 CTNNAL1 KRI1 CSRP2 SERPINB5 KRT14 ELOB COL4A1 COL7A1 SLC25A4 COL14A1 KRT6B VCAN COL17A1 IRX2 HSPA4L ODC1 SVIL FOXO3 CBX1 SYT8 HAS3 CAST U2AF1 PPP1R14A SLC38A1 MIA RRS1 NRP1 CALD1 CAV2 IFI16 C1orf21 TINAGL1 SLC3A2 STK17A SLC1A5 THBS1 SDC2 ID3 PDE1C FYTTD1 CPE CALML3 RASSF9 FABP5 KRT16 ITGB4 TNS4 COL8A1 LIMK2 ZFP91 BCCIP SCML1 LBH HIVEP1 MT1E FTSJ3 TSR1 MCAM ITGA6 LIMA1 PEG10 COX7A1 PLS3 PGF LAMB1 CAMK2N1 LAMA4 GNB4 FLRT2 FEZ1 LPCAT2 GPX2 GJA1 SPARC PTTG1 UTP11 SSR2 RFLNB FBXO2 SPON1 MRPS12 PDGFA TOMM40 ETF1 IGFBP6 KRT5 ILF3 WWC2 MT1G DSE SERPINH1 PPFIBP1 ACOT7 NME1 POP1 VIM NNMT COBLL1 S100A13 SGCE PEG3 DFFA CERT1 CAV1 GPATCH4 SCD5 AKR1B1 AMOTL1 COL4A2 POLR3K DUSP6 FHOD3 PKP1 SMTN CSNK1A1 GAS6 TDG SERPINE1 BCL2L11 DEF8 PTPRE TMEM40 SNCA CXCL14 CAVIN2 RNF217 NAP1L1 MTHFD2 MYL9 NR3C1 TES PDLIM4 FST SH3PXD2A TACC1 IGFBP5 GM2A MT1M MBNL1 MYLK TSC22D3 HACD1 TIMM8A TNPO1 ABL2 BICD2 KRT6A DNAJB6 TMTC1 KIF21A ATP2A2 MAGOH TSHZ2 IGF2BP3 PRPF38A ARL4A AHI1 RPL41 LAMA3 EID3 DCBLD2 SFN GCLM PLXDC2 RPS24 ARID4B TTL SEMA5A ELOVL4 TBC1D4 ADGRG1 NETO2 SRGAP1 ADAMTS1 KLHL13 NFAT5 TAGLN PIK3R1 DSC3
Column: Table_1.XLSX-8-MaSC_gene_set-Overlap_of_MaSC_gene_set_and_CR_vs_NM_DEGs
Caption: Mouse pseudotime vs. CR expression. Arrow-of-time mouse pseudotime genes applied to genes expressed in CR cells  Click here for additional data file

Genes (331): EBI3 STX19 CIITA PRR4 TFCP2L1 TNIP3 PDE9A RNF207 ARRDC3 IDO1 CHI3L1 GABRP SOD2 GSTA2 PRRX2 ALDH1L1 PGBD5 SERPINB3 CBR3 GABRE CXCL5 SPOCD1 GSDMC PDZK1IP1 ASS1 DTNB KRTAP21-2 IKBKE MARCO ACE2 HLA-DMB NOA1 BIRC5 GALT STX12 GALNT16 TPD52L1 CLCA4 GSTA1 CCNB2 E2F2 GLRX ATP6V1B2 ADORA1 TMEM71 SLC18B1 S100A1 PBK PIWIL4 PTGER2 PLEKHB1 HLA-DMA FOXQ1 VNN2 STIL ELF5 CAD SERPINB7 SERPINB4 CALML5 CELF2 NR1H3 C3 S100A13 LPL FAM149A RIOX2 SLC6A14 ADGRF1 EPHX3 RRM2 WFDC2 IGF2BP2 MXD3 ST8SIA1 SEMA6A RP1L1 IGFL1 CENPF OIP5 UBE2C RAB24 PIGR SLCO1A2 POLQ FBN3 KRTAP6-3 TPX2 MATR3 SAA2 ASIC1 HSD11B1 DDIAS DENND2B PDE8A CLDN10 SERPINE2 RGMA GLIPR2 CITED2 CHI3L2 CKMT1B SLC35E3 RRAGD SNPH LETMD1 CDC25A BBOX1 OSGEPL1 KLK6 FUT6 DENND11 MUC16 CTSV SNORC FOXM1 VGLL1 S100A7 KIF20A CEPT1 COL22A1 TTYH1 CXCL17 PIK3R1 SLC28A3 SAA4 SLC25A37 IL4I1 KLK10 PPP1R1B IL27RA MBP DNER CALB2 TMOD1 DEPP1 NOD2 PTCHD1 SOX9 IL22RA2 CPAMD8 KIAA1549L STEAP3 DMBT1 HRK ADGRG2 SARS2 ROPN1B TMEM176B ACSL5 OLFM4 ITGB2 FUT4 FOXI1 DRC9 OBP2B NT5DC2 XDH KIT DPH5 RNF150 PLEKHG2 TLR5 CEACAM1 CTSB ATP13A5 ZNF362 AURKB DAPP1 QPCT CLTRN C4BPB NMI COQ8A CCNA2 CLDN8 PNRC1 TMEM176A CCL28 SORBS2 OR1S2 FDCSP ATP6V0A4 IL32 CGREF1 ZMYND15 TARBP1 LARS2 FOLR1 DNPH1 HJURP FAM3D CCL5 ABHD14B TMEM61 HCAR3 CYP24A1 ATP5MJ CSN3 CENPU AKR1C3 LOC647264 LYN ATP6V1B1 HSD17B2 TMEM139 ROPN1 OXGR1 RAD51B OLAH CMPK1 NOS2 TMEM45A CSN1S1 VNN1 PGCKA1 GBGT1 LOX ZNF518A PROM1 CKMT1A MATK HDAC9 ACSL6 HADH WDR91 DNAJC4 OSMR PID1 SLC26A9 CHAF1B RGS10 CTSC SLC39A8 EPB41L1 LOXL4 PLPP2 NPY TSPAN33 MIS18BP1 SVOPL WFDC3 TNFRSF11A RASGRP1 SKAP2 CYB5R2 FGD2 EFNB2 PLEKHS1 SLC34A2 KRTAP21-1 P4HA2 CEP112 TPK1 CPNE7 SERPINB13 CCDC88B CYP1B1 DAAM2 MAD2L1 CYP1A2 LTA4H LCN2 C10orf90 MESP1 MMACHC FTH1 NDRG2 ASPM CD47 RASAL1 TROAP TEDC2 NEURL3 RASGEF1C RSPO1 CDC45 C4BPA SCARA3 GUCY1A1 ATP6V1C2 TMEM18 ITPR2 MND1 TNFRSF1B STOX2 FUT3 NCALD C1RL KRT15 KCNS1 LALBA SLC5A6 CHST9 CCDC9B MCM6 ODAM CRABP1 ZSCAN20 PYROXD2 CLTB IL1R2 LGTN SCARB1 CILK1 C1QTNF1 ADAM32 TMEM74B FABP7 TLR2 MFAP3L FBLN5 C1QL2 ZPLD1 DNTTIP1 FAM3B FOLH1 SNTB1 BTNL9 TIAM1 NXPE2 ACTR3B MRPL45 TYMS DSG2 THADA MYEOV CXCR4 ST6GALNAC5 SLPI KAT2A
Column: Table_1.XLSX-9-Lum_Prog_gene_set-Unnamed_0
Caption: Mouse pseudotime vs. CR expression. Arrow-of-time mouse pseudotime genes applied to genes expressed in CR cells  Click here for additional data file

Genes (113): CLTB PDZK1IP1 MATR3 AKR1C3 CYB5R2 CCNB2 TYMS SLC25A37 CTSC STIL BIRC5 ASS1 SERPINB4 FTH1 NMI SLC39A8 CILK1 SLC6A14 POLQ MCM6 CBR3 ATP6V1B2 PNRC1 PBK CCDC9B ATP5MJ EFNB2 RRM2 TPX2 SLC28A3 IL32 DEPP1 CCNA2 LOX KIT CXCL5 CYP24A1 CHI3L1 SOX9 CHI3L2 PIGR UBE2C LOXL4 MUC16 FOXI1 MBP IGF2BP2 PIK3R1 P4HA2 DAPP1 BBOX1 VNN1 SORBS2 CENPF OLFM4 TNIP3 ITPR2 S100A13 ZNF518A DSG2 RIOX2 ASPM CYP1B1 CTSB TFCP2L1 CD47 CENPU MAD2L1 DENND2B DNTTIP1 SLPI ADGRF1 RGS10 GUCY1A1 STX12 NDRG2 SAA2 SOD2 WFDC2 EPB41L1 PLPP2 IGFL1 SKAP2 SERPINE2 CITED2 GABRP SLC34A2 KLK6 TMEM45A LYN LCN2 KLK10 GLRX HJURP MRPL45 TMEM18 AURKB CEPT1 ARRDC3 TPD52L1 KRT15 PROM1 NCALD LTA4H CCL28 SERPINB7 CMPK1 SERPINB3 OSMR FBLN5 TLR2 CEACAM1 CALB2
Column: Table_1.XLSX-9-Lum_Prog_gene_set-Overlap_of_lum_prog_gene_set_and_CR_vs_NM_DEGs
Caption: Mouse pseudotime vs. CR expression. Arrow-of-time mouse pseudotime genes applied to genes expressed in CR cells  Click here for additional data file

Genes (88): COL12A1 TPM2 MMP14 NNMT TNC VIM PLAUR COL6A2 LOX EMP3 CD59 PLOD2 MATN2 MCM7 TPM4 PVR TGFBI DAB2 ID2 SPP1 THBS1 CXCL1 JUN PMEPA1 MYLK LAMA3 GADD45A SFRP1 TIMP3 NT5E PTHLH SDC4 ANPEP FAS FSTL1 CAPG IGFBP3 SERPINH1 GADD45B CALD1 MGP SDC1 MYL9 ITGA2 LOXL2 DST CXCL6 TIMP1 PFN2 TNFRSF12A FAP IL32 CALU COL4A1 TPM1 FN1 GLIPR1 CAP2 VEGFA COL4A2 TAGLN DKK1 PDLIM4 LAMC1 CD44 SGCB FERMT2 FLNA MEST PPIB INHBA PLOD1 COLGALT1 ITGB1 QSOX1 FGF2 COPA AREG SAT1 LGALS1 TNFRSF11B PMP22 ITGAV TGM2 PLOD3 LAMC2 SERPINE2 SPARC
Column: Table_1.XLSX-13-Overlap_of_quadDEGs_and_EMT-gene
Caption: Mouse pseudotime vs. CR expression. Arrow-of-time mouse pseudotime genes applied to genes expressed in CR cells  Click here for additional data file

Paper: PMC7227401 (part 5 of 5)
